Paper: PMC5801827
Source: Rummagene, which extracts columns of genes from supplementary tables. Genes are given as human symbols even where the study used another organism, and not in the table's order.

Column: main.nxml--Gene
Genes (6): CD36 PPARA CAT SOD1 PLIN2 PPARGC1A
